Paper: PMC6953810
Source: Rummagene, which extracts columns of genes from supplementary tables. Genes are given as human symbols even where the study used another organism, and not in the table's order.

Column: pone.0227117.s001.docx-0-Gene
Caption: detected structural variants included regions with candidate genes associated with hypospadias in previous reports (**S1 Table**)  Candidate genes for the hypospadias phenotypes in humans and animals according to NCBI.The bovine orthologues genes are presented and arranged by their chromosomal position.(DOCX)  Click here for additional data file
Genes (69): ADK, IRX6, FGF10, HSD17B3, DENND2B, PIP, CCDC59, TP63, HOXA13, GREM1, FGF8, AR, NAA10, MAPK9, ESR2, HOXD13, EEFSEC, CCN2, BMP7, TGFBR2, HOXA3, HSD3B2, MAPK8, CCDC8, CYP1A1, TAX1BP1, ZFHX3, CYP11A1, HOXA4, EYA1, WTAP, NR5A1, BCOR, OBSL1, EXOC3, MTHFR, MKKS, ATRX, ZEB2, FLNA, PKDCC, DKK1, TMEM70, PDGFC, MAMLD1, DGKK, ESR1, ATF3, SRD5A2, CYP17A1, CYP1B1, DAAM2, SRCAP, WT1, SIN3A, KCNMA1, IGFBP3, MID1, DNAH6, HAAO, ZEB1, FGFR2, CUL7, CDKN1C, IRX5, EBF1, DGKH, SRD5A1, FKBP4

Column: pone.0227117.s001.docx-0-Bovine_gene
Genes (68): GREM1, ZFHX3, PIP, CUL7, EBF1, CYP1A1, AR, KCNMA1, HOXA3, HSD3B1, MAPK8, IGFBP3, OBSL1, HSD17B3, DAAM2, DKK1, ATF3, IRX5, CDKN1C, CYP11A1, ZEB1, CYP17A1, BCOR, ESR1, CYP1B1, ATRX, NR5A1, TP63, EEFSEC, ZEB2, NAA10, SRD5A1, CCDC59, HAAO, TGFBR2, DGKH, NOTCH1, MAPK9, SRD5A2, HOXA4, PKDCC, DGKK, EYA1, MTHFR, HOXA13, WT1, TMEM70, SIX1, CTNNB1, IRX6, ADK, DENND2B, FGF8, CCN2, TAX1BP1, FLNA, MID1, FKBP4, SIN3A, ESR2, PDGFC, WTAP, BMP7, EXOC3, MKKS, CCDC8, FGFR2, HOXD13
